Paper: PMC12144504
Gene lists read by software from the paper's tables and supplementary files (Rummagene). Names were converted to human gene symbols, whatever the organism studied; row order is not kept.

Column: main.nxml-Table_1-Groups
Genes (6): BAG6, C6orf47, CLIC1, GPANK1, MSH5, PRB3
